Source: Rummagene, which extracts columns of genes from supplementary tables. Genes are given as human symbols even where the study used another organism, and not in the table's order.

Genes (39): AHNAK, AHNAK2, APOE, AXIN1, BDP1, CCDC85B, CFL1, CHTOP, EEF1A1, EIF3A, ENDOG, F5, GREM1, H1-10, HAPSTR1, HYOU1, LSR, MUC17, MUC4, MUC6, MYH14, PLEC, PLVAP, PPIA, PRB3, PURB, RPL29, SERPINH1, SLC25A10, SRRM2, TAF15, TFG, TUBA1A, TUBA1B, YBX1, YTHDC1, YTHDF2, ZNF587, ZNF91
Column: main.nxml--Spliced_gene
Caption: Proteomic Tumor Analysis Consortium (CPTAC) was analyzed. Six CPTAC-confirmed peptides expressed in 10 patients (**Table 3**)  Validate the expression of exitron-derived neoantigen peptides in CPTAC gastric cancer datasetGPBAR1FOXQ1APOBRCOL3A1ATP10AIGFN1

Genes (6): APOBR, ATP10A, COL3A1, FOXQ1, GPBAR1, IGFN1
Column: main.nxml--Gene

Genes (1529): A2M, AAK1, ABAT, ABCA2, ABCA8, ABCB9, ABCC5, ABI2, ABI3BP, ABL1, ABR, ACACA, ACACB, ACADM, ACAP2, ACBD3, ACBD5, ACOT7, ACSL4, ADA2, ADAM22, ADAMTS5, ADAMTS9, ADAR, ADARB1, ADCY2, ADD1, ADGRA3, ADGRD1, ADGRF1, ADGRL2, ADPRHL1, ADRA2A, AEBP1, AEBP2, AFF3, AGFG1, AGO1, AGO2, AGPAT3, AHCY, AHDC1, AHNAK, AHNAK2, AIFM1, AKAP1, AKAP12, AKAP13, AKAP17A, AKAP6, AKAP9, AKT1, AKT2, ALDH1B1, ALMS1, ALPK2, ALS2, ALYREF, AMER1, AMOTL2, ANAPC1, ANAPC5, ANK1, ANK2, ANKH, ANKLE2, ANKMY1, ANKRD11, ANKRD26, ANKRD33B, ANKRD36, ANKS6, ANPEP, ANXA4, AOC1, AOPEP, AP1M1, AP5M1, APBA1, APBB2, APC2, APEX2, APLNR, APOA4, APOB, APOBR, APOE, APTX, ARAF, ARFGEF1, ARFGEF2, ARHGAP30, ARHGDIA, ARHGEF12, ARHGEF17, ARHGEF35, ARHGEF4, ARHGEF40, ARHGEF5, ARID5A, ARIH1, ARMC9, ARPC5L, ASAH1, ASPH, ASPSCR1, ASTN2, ATAD2B, ATF4, ATF6, ATG101, ATM, ATN1, ATP10A, ATP11A, ATP2A2, ATP9B, ATR, ATRX, ATXN1, ATXN2, AURKAIP1, AUTS2, AXIN1, B4GALNT3, BAG1, BAG3, BARX1, BASP1, BAZ2B, BCAR1, BCAS3, BCL11A, BCL7C, BCL9, BCL9L, BCLAF3, BDH1, BDP1, BICD1, BLOC1S4, BLTP1, BMP2K, BNC2, BOC, BRAT1, BRCA2, BRD4, BRF1, BRWD1, BSG, BSN, BST2, BTBD2, BTBD6, BTBD7, BTD, C15orf40, C19orf33, C1QA, C1QB, C1QC, C1orf116, C2CD2L, C2CD3, C3, C6orf132, CA9, CACNA1A, CACNA1C, CACNA1D, CACNA1E, CACNG8, CALD1, CALHM5, CALM3, CALR, CAMK2D, CAMSAP3, CAND1, CANT1, CAPNS1, CAPZB, CARD10, CARS2, CATSPERG, CAVIN1, CBLB, CBX4, CCDC14, CCDC39, CCDC66, CCDC71, CCDC8, CCDC80, CCDC82, CCDC85B, CCDC85C, CCDC88B, CCNL1, CCNQ, CCNT2, CCPG1, CCSER1, CD14, CD248, CD36, CD84, CDC34, CDC37, CDC42EP1, CDH11, CDHR5, CDK13, CDON, CDR2L, CEBPB, CEBPD, CELSR3, CENPB, CENPF, CEP104, CEP170B, CEP250, CEP57L1, CEP78, CFAP251, CFAP46, CFAP92, CFL1, CFLAR, CGN, CGREF1, CHD4, CHD9, CHGA, CHN1, CHPF, CHPF2, CHRM3, CHST12, CHST6, CHTF8, CIC, CIT, CIZ1, CKAP4, CLASP2, CLCN5, CLDN3, CLDN4, CLEC11A, CLEC16A, CLIC6, CLIP1, CLIP2, CLN3, CLN5, CLOCK, CLPTM1, CLSTN1, CNDP2, CNKSR3, CNNM2, CNOT1, CNOT12, COIL, COL10A1, COL11A1, COL18A1, COL1A1, COL3A1, COL4A1, COL4A3, COL6A1, COL6A2, COL6A3, COL8A1, COL9A1, COPB2, COQ8B, CPEB4, CPLANE1, CPS1, CPSF2, CPT2, CRACD, CRACR2B, CREBBP, CREBZF, CRYBG2, CSF2RB, CSNK2A1, CSPG4, CSTF2, CSTF2T, CTNNA1, CTNNA3, CTNNB1, CTPS1, CTSC, CUL3, CUX1, CXCR4, CYBA, CYP27A1, CYRIB, DACT1, DAG1, DAZAP1, DCHS1, DCLRE1C, DCTPP1, DDHD1, DDI2, DDRGK1, DDX10, DDX24, DDX28, DDX3X, DDX46, DDX6, DDX60, DDX60L, DEDD2, DEF6, DENND3, DENND5B, DEPDC5, DES, DGCR6L, DHX9, DICER1, DIDO1, DIP2A, DIP2B, DIS3L2, DISC1, DISP1, DMBT1, DMD, DMXL1, DMXL2, DNAH1, DNAH9, DNAJB11, DNAJC13, DNAJC21, DNAJC30, DNASE2, DNHD1, DNM1, DNM3, DNMT3A, DNPH1, DOCK2, DOCK4, DOCK8, DOCK9, DPH2, DPP4, DSE, DSP, DST, DYNC2H1, DYNC2I2, DYRK1A, ECHDC2, EEF1G, EEF2, EGFR, EGLN2, EGR1, EHBP1L1, EHD2, EHMT1, EID2, EIF2AK3, EIF3A, EIF3B, EIF3E, EIF3F, EIF6, ELFN2, ELN, EMILIN1, EMSY, ENAH, ENDOG, ENTPD1, EP300, EPC1, EPG5, EPM2A, EPPK1, EPS8L2, ERC1, ERCC6, ERCC6L2, ERF, ERN1, ETFDH, ETNK1, EVL, EVPL, EWSR1, EXOC6B, EXOC7, EXOSC6, EXT2, FAAP20, FADD, FAM120B, FAM120C, FAM131A, FAM13A, FAM174C, FAM193B, FAM47E, FAM50B, FAN1, FANCI, FARP1, FASN, FAT1, FAT2, FAT4, FBL, FBLN2, FBN1, FBXL12, FBXO3, FBXO30, FBXO34, FBXW2, FBXW5, FBXW7, FCGBP, FCRL5, FDXR, FEN1, FGD4, FGD6, FGFR2, FHAD1, FHIP1A, FIGN, FILIP1, FKBP5, FLAD1, FLNA, FLOT1, FLRT2, FLT4, FLYWCH2, FMN1, FMN2, FMNL3, FMOD, FNDC1, FNDC3B, FOCAD, FOXA2, FOXK1, FOXP1, FOXP2, FOXQ1, FRAS1, FREM2, FRMD4A, FRMD4B, FRMPD3, FRY, FSCN1, FTO, FURIN, FUS, FUT2, FUT4, FXR1, FYB1, FYCO1, FZD3, G3BP2, GAB1, GABRE, GADD45GIP1, GALNT10, GAN, GANC, GAPDH, GAR1, GARS1, GATB, GBF1, GCC1, GCNT1, GCNT2, GCOM1, GDPD5, GFRA1, GGA1, GGCX, GIPC1, GIT2, GJA1, GLG1, GLI3, GLIS3, GNAS, GNB2, GNL3L, GOLGA3, GOLGA6L10, GOLGA6L4, GOLGA6L9, GOLGB1, GOLIM4, GOLM1, GPATCH2L, GPATCH4, GPBAR1, GPI, GPR161, GPR35, GPRIN1, GSK3A, GTF3C5, GTPBP10, GUCY1A1, H1-0, H1-10, H1-2, H1-4, H1-5, H2AX, H2BC12, HARS1, HAUS3, HBS1L, HCFC1, HDAC2, HDAC9, HDGF, HDGFL2, HDGFL3, HDHD3, HEBP2, HECTD1, HECTD4, HECW2, HELZ2, HEMK1, HEPH, HERC2, HERC4, HEXIM1, HFE, HIF1AN, HIPK2, HIRIP3, HIVEP3, HLA-A, HLA-DRB1, HLA-E, HMCN2, HMGCR, HMOX2, HNF4A, HNRNPA0, HNRNPAB, HNRNPF, HNRNPH1, HNRNPH2, HNRNPL, HNRNPR, HNRNPU, HNRNPUL1, HNRNPUL2, HOOK3, HP1BP3, HPDL, HPS6, HS1BP3, HSD17B4, HSP90AA1, HSP90AB1, HSPA1A, HSPA1B, HSPA4L, HSPA8, HSPB1, HSPBP1, HTATSF1, HTT, HYOU1, IARS1, IBA57, ICAM1, IFITM3, IFT172, IGF1R, IGFBP2, IGFBP6, IGFN1, IGSF10, IGSF8, IGSF9B, IL16, IL22RA1, IL32, IL4R, IL6ST, INF2, INO80D, INPP4A, IPO13, IPO9, IQCN, IREB2, IRF2BP2, IRF2BPL, IRS4, ISG15, ISLR, ITGA11, ITGB5, ITGB8, ITIH5, ITPR1, ITPR2, ITSN1, IWS1, JADE1, JUN, JUNB, JUND, KALRN, KANK2, KANSL1, KAZN, KCNA2, KCNAB2, KCNB1, KCNC4, KCNJ6, KCNMA1, KCP, KCTD1, KDM2B, KDM3A, KDM5A, KDM5B, KDM5C, KDM6A, KDM6B, KEAP1, KHSRP, KIAA0586, KIAA1549L, KIAA1958, KIAA2013, KIDINS220, KIF13A, KIF14, KIF18B, KIF1A, KIF1C, KIF21A, KIF2A, KIF3B, KLF12, KLF5, KLHL5, KMT2A, KMT2B, KMT2C, KMT2D, KRT17, KRT18, KRT19, KRT7, KRT8, KTN1, LAD1, LAMA1, LAMA2, LAMA3, LAMA4, LAMB2, LAMB3, LARP4B, LARS1, LCN2, LCOR, LENG9, LGALS3BP, LIAT1, LMNA, LMO7, LMOD1, LNPEP, LONP1, LPGAT1, LRCH3, LRP1, LRP10, LRP6, LRRC27, LRRC28, LRRC61, LRRC8C, LSR, LY75, LZTS2, LZTS3, MACF1, MACROH2A1, MACROH2A2, MAF1, MAGEA3, MAGED1, MAGED2, MAGEF1, MAGI2, MALT1, MAML1, MAN1A2, MAN1B1, MAN1C1, MAN2A1, MANEA, MAP1B, MAP1S, MAP3K11, MAP3K13, MAP3K20, MAP3K9, MAP4, MAP6, MAP7D1, MAPK8IP3, MARCHF6, MARCKS, MARCKSL1, MARF1, MAU2, MAZ, MB21D2, MBD5, MBNL1, MCF2L, MCTP2, MCTS1, MDC1, MDN1, MED13, MED13L, MED15, MED16, MED17, MED28, MED8, MEGF6, MEGF8, MEPCE, METTL13, METTL16, METTL8, MEX3D, MFAP3, MFN2, MGLL, MIA2, MICAL2, MISP, MKI67, MLXIP, MLYCD, MMRN2, MOAP1, MOGS, MON2, MORN1, MPEG1, MPI, MRFAP1, MRM1, MROH1, MRPS26, MTA3, MTHFD1, MTHFR, MUC1, MUC12, MUC16, MUC17, MUC4, MUC5AC, MUC6, MUCL3, MVP, MX1, MX2, MXRA5, MYCBP2, MYH14, MYH9, MYL6, MYO15B, MYO19, MYO5A, MYO6, MYRF, MYSM1, N4BP2L2, NAA15, NAGLU, NAMPT, NAPRT, NAV1, NBPF9, NCAM1, NCBP3, NCKAP1L, NCOA6, NDST1, NDUFB9, NDUFS1, NECAP1, NEDD4, NEFH, NES, NFE2L1, NFE2L3, NFIA, NFIB, NHERF1, NHS, NHSL2, NHSL3, NIBAN2, NIPAL3, NIPBL, NKD1, NLN, NLRC5, NLRP1, NNMT, NNT, NOL3, NOLC1, NOMO3, NOVA2, NPAS2, NPHP4, NPIPB11, NPIPB13, NPIPB15, NR2F6, NR3C1, NRDE2, NRG1, NRP2, NRXN2, NRXN3, NSD2, NSD3, NT5C2, NUCLEOLIN, NUDC, NUDT14, NUDT4, NUMA1, NUP62, OAS2, OAS3, OBSCN, OCLN, OFD1, OGFR, OGT, OLFM4, ONECUT2, ORAI1, OSBPL2, OTUD7A, OTULIN, OVCA2, P2RY6, P4HA2, PABPC3, PAGR1, PALM2AKAP2, PALM3, PAPPA, PARP1, PARP10, PARP9, PAWR, PBX1, PBXIP1, PCBP1, PCDH1, PCDHGA8, PCF11, PCLO, PCM1, PCNX4, PCSK6, PDCD7, PDE3A, PDE4B, PDE4DIP, PDGFRA, PDIA4, PDLIM2, PDLIM5, PDS5A, PDZD2, PDZD8, PEAK1, PELP1, PEX26, PFKFB2, PGAP3, PGC, PHACTR2, PHC3, PHF14, PHF20L1, PHF21A, PHF8, PHGR1, PHIP, PHLDB1, PHLPP2, PHRF1, PI3, PI4KA, PIEZO2, PIGG, PIGQ, PIGR, PIGT, PIK3C2A, PIKFYVE, PITPNM2, PITRM1, PKHD1, PKM, PLAGL1, PLCE1, PLCH2, PLEC, PLEKHA5, PLEKHH1, PLEKHM3, PLEKHO2, PLIN3, PLVAP, PLXNA2, PLXNA3, PLXNB2, PML, PNN, PODXL2, POLA1, POLE, POLK, POLR1A, POLR1B, POLR1D, POLR1G, POLRMT, PPARA, PPFIBP2, PPIA, PPIP5K1, PPL, PPM1F, PPM1G, PPP1R10, PPP1R12B, PPP1R15A, PPP1R18, PPP1R26, PPP1R9B, PPP2R1A, PPRC1, PRAG1, PRB3, PRCP, PRDM11, PRDM15, PRDX5, PRELID1, PRKAG2, PRKCE, PRKDC, PRMT2IP, PRODH, PRPF38B, PRR12, PRR36, PRRC2A, PRRC2B, PSD3, PSEN1, PSEN2, PSMC2, PTCH1, PTPN23, PTPN3, PTPRB, PTPRCAP, PTPRK, PTPRM, PYGB, QRICH1, QSOX1, RAB11FIP1, RAB11FIP4, RAB21, RAB25, RABGAP1L, RABL6, RAI1, RALGAPA1, RALGAPA2, RALGAPB, RASAL2, RASGRF2, RASSF7, RBM12B, RBM14, RBM15B, RBM28, RBM5, RBMS1, RBMX, RC3H1, RC3H2, RECQL4, REL, RELA, REPIN1, REPS2, RERE, REST, RETREG1, RETREG2, REV3L, REXO1, RFX5, RFX7, RGMA, RGS12, RGS3, RHOB, RIF1, RIMBP2, RIMKLA, RIN1, RIPK1, RIPOR1, RIPOR2, RNF115, RNF130, RNF150, RNF152, RNF19B, RNF213, RNF217, RNF26, RNF6, RO60, ROCK2, RPAP2, RPL11, RPL29, RPL3, RPL4, RPL7, RPL7A, RPL8, RPRD2, RPS2, RPS25, RPS8, RRAGA, RRBP1, RRM2, RRP1, RRS1, RSF1, RUNX1, RYR1, RYR2, S1PR3, SACK1G, SACK1H, SACS, SAMD12, SAMD4A, SAMD4B, SATB1, SATB2, SBF2, SBNO1, SCAF1, SCAF4, SCAND1, SCARB1, SCLY, SCN5A, SCN7A, SCRIB, SCUBE1, SDC1, SDHA, SDK1, SDR42E1, SEC14L1, SEC16A, SELENOO, SELPLG, SEMA4D, SENP6, SEPHS2, SEPTIN4, SERPINF1, SERPINH1, SERTAD1, SETBP1, SETD5, SETD7, SF3A2, SF3B3, SFN, SFPQ, SH3BP2, SH3BP4, SH3PXD2B, SH3TC2, SH3YL1, SHANK1, SHANK2, SHPRH, SHROOM3, SIN3A, SIPA1L3, SIX5, SKI, SKIC3, SKP1, SKP2, SLC10A3, SLC12A2, SLC16A3, SLC22A5, SLC25A10, SLC25A6, SLC30A7, SLC38A10, SLC39A7, SLC3A2, SLC4A7, SLC61A1, SLC7A11, SLC8A1, SLIT3, SLMAP, SMAD2, SMARCA2, SMARCB1, SMG1, SMG6, SMG8, SNED1, SNRNP70, SNU13, SNX1, SOCS7, SOD3, SON, SORBS1, SORBS2, SORL1, SOX4, SOX9, SPAG9, SPATA31H1, SPECC1, SPEN, SPG11, SPG7, SPOUT1, SPRR1A, SPRR1B, SPRR3, SPTB, SPTBN1, SPTBN4, SPTLC2, SPTY2D1, SRCAP, SRCIN1, SREK1, SRGN, SRRM2, SRRT, SRSF10, SRSF2, SRSF4, SRSF8, SSH2, SSH3, SSR1, ST18, ST3GAL5, STARD9, STAU2, STK4, STOX2, STRN, STX17, STYXL2, SUGT1, SUPT20H, SV2B, SVEP1, SYNE1, SYNE2, SYNM, SYNPO, SYNRG, SYT12, SYTL2, SZT2, TAB3, TACC2, TAF1, TAF15, TAF4, TANC2, TAOK1, TARS2, TAX1BP1, TBC1D5, TBCD, TBCK, TBX18, TCERG1, TCF20, TCF4, TCIRG1, TEAD1, TENM4, TEP1, TERF1, TET1, TET2, TEX15, TFDP2, TGOLN2, THADA, THAP4, THAP7, THBD, THOC2, THRAP3, THSD4, TIAM2, TICAM1, TJP1, TLE3, TLE5, TLN1, TLNRD1, TLR4, TMC5, TMC6, TMED5, TMEM109, TMEM115, TMEM119, TMEM132A, TMEM171, TMEM238, TMEM54, TMEM65, TMTC1, TNFAIP2, TNKS, TNRC18, TNRC6B, TOR1AIP2, TP53I13, TPM3, TPRN, TRA2B, TRAF5, TRAPPC5, TRAPPC8, TREX1, TRIB1, TRIM16, TRIM2, TRIM28, TRIM38, TRIM56, TRIM66, TRIM71, TRIM8, TRIM9, TRIO, TRIOBP, TRIP11, TRIR, TRMT2A, TROAP, TRPM6, TRPV6, TRRAP, TSC1, TSC2, TSC22D2, TSEN2, TSEN34, TSHZ2, TSKU, TSLIG3A, TSLIG3B, TSPYL1, TSPYL2, TSSC4, TST, TTBK2, TTC17, TTC28, TTC7B, TTLL5, TUBA1A, TUBA1B, TUBA1C, TUBB, TUBB2A, TUBB4B, TUBG1, TUG1, TUT4, TXNDC5, TYRO3, TYROBP, U2SURP, UAP1, UBALD2, UBB, UBC, UBD, UBE3A, UBE3B, UBN2, UBP1, UBQLN2, UBR1, UBR4, UBR5, UGGT1, UNC13A, UNC13B, UQCRFS1, URGCP, UROS, USP31, USP32, USP34, USP47, USP53, USP8, USP9X, USP9Y, UTP3, UTRN, UVSSA, VCAN, VCX, VCX3A, VCX3B, VGF, VIM, VIRMA, VPS13D, VPS18, VPS50, VPS51, VSTM4, VWF, WDFY4, WDPCP, WDR26, WDR33, WDR6, WDR7, WDR73, WDR81, WDR91, WFDC2, WRNIP1, WTIP, XBP1, XIAP, YBX1, YIPF4, YTHDC1, YTHDC2, YTHDF2, YY1, ZBED1, ZBED6, ZBTB16, ZBTB20, ZBTB25, ZBTB4, ZBTB41, ZBTB7A, ZBTB7B, ZC2HC1C, ZC3H11A, ZC3H12C, ZC3H18, ZCCHC3, ZDHHC3, ZEB2, ZFHX2, ZFHX3, ZFHX4, ZFP62, ZFPM1, ZFYVE16, ZFYVE26, ZGPAT, ZMAT3, ZNF107, ZNF112, ZNF133, ZNF14, ZNF160, ZNF17, ZNF189, ZNF195, ZNF207, ZNF211, ZNF236, ZNF26, ZNF267, ZNF28, ZNF316, ZNF32, ZNF331, ZNF337, ZNF343, ZNF347, ZNF358, ZNF37A, ZNF384, ZNF408, ZNF417, ZNF428, ZNF432, ZNF445, ZNF45, ZNF451, ZNF460, ZNF513, ZNF518B, ZNF524, ZNF536, ZNF543, ZNF548, ZNF551, ZNF564, ZNF568, ZNF574, ZNF586, ZNF587, ZNF592, ZNF598, ZNF600, ZNF605, ZNF611, ZNF614, ZNF616, ZNF623, ZNF627, ZNF628, ZNF646, ZNF664, ZNF668, ZNF687, ZNF708, ZNF71, ZNF710, ZNF737, ZNF74, ZNF786, ZNF79, ZNF808, ZNF814, ZNF816, ZNF827, ZNF83, ZNF831, ZNF841, ZNF845, ZNF865, ZNF888, ZNF891, ZNFX1, ZNHIT2, ZNHIT6, ZNRD2, ZNRF1, ZSCAN12, ZSCAN20, ZSWIM8, ZWINT, ZYX
Column: mmc2.xlsx-Table_S2-Table_S2_List_of_frequently_gastric_cancer-specific_exitron_spliced_genes

Genes (1529): A2M, AAK1, ABAT, ABCA2, ABCA8, ABCB9, ABCC5, ABI2, ABI3BP, ABL1, ABR, ACACA, ACACB, ACADM, ACAP2, ACBD3, ACBD5, ACOT7, ACSL4, ADA2, ADAM22, ADAMTS5, ADAMTS9, ADAR, ADARB1, ADCY2, ADD1, ADGRA3, ADGRD1, ADGRF1, ADGRL2, ADPRHL1, ADRA2A, AEBP1, AEBP2, AFF3, AGFG1, AGO1, AGO2, AGPAT3, AHCY, AHDC1, AHNAK, AHNAK2, AIFM1, AKAP1, AKAP12, AKAP13, AKAP17A, AKAP6, AKAP9, AKT1, AKT2, ALDH1B1, ALMS1, ALPK2, ALS2, ALYREF, AMER1, AMOTL2, ANAPC1, ANAPC5, ANK1, ANK2, ANKH, ANKLE2, ANKMY1, ANKRD11, ANKRD26, ANKRD33B, ANKRD36, ANKS6, ANPEP, ANXA4, AOC1, AOPEP, AP1M1, AP5M1, APBA1, APBB2, APC2, APEX2, APLNR, APOA4, APOB, APOBR, APOE, APTX, ARAF, ARFGEF1, ARFGEF2, ARHGAP30, ARHGDIA, ARHGEF12, ARHGEF17, ARHGEF35, ARHGEF4, ARHGEF40, ARHGEF5, ARID5A, ARIH1, ARMC9, ARPC5L, ASAH1, ASPH, ASPSCR1, ASTN2, ATAD2B, ATF4, ATF6, ATG101, ATM, ATN1, ATP10A, ATP11A, ATP2A2, ATP9B, ATR, ATRX, ATXN1, ATXN2, AURKAIP1, AUTS2, AXIN1, B4GALNT3, BAG1, BAG3, BARX1, BASP1, BAZ2B, BCAR1, BCAS3, BCL11A, BCL7C, BCL9, BCL9L, BCLAF3, BDH1, BDP1, BICD1, BLOC1S4, BLTP1, BMP2K, BNC2, BOC, BRAT1, BRCA2, BRD4, BRF1, BRWD1, BSG, BSN, BST2, BTBD2, BTBD6, BTBD7, BTD, C15orf40, C19orf33, C1QA, C1QB, C1QC, C1orf116, C2CD2L, C2CD3, C3, C6orf132, CA9, CACNA1A, CACNA1C, CACNA1D, CACNA1E, CACNG8, CALD1, CALHM5, CALM3, CALR, CAMK2D, CAMSAP3, CAND1, CANT1, CAPNS1, CAPZB, CARD10, CARS2, CATSPERG, CAVIN1, CBLB, CBX4, CCDC14, CCDC39, CCDC66, CCDC71, CCDC8, CCDC80, CCDC82, CCDC85B, CCDC85C, CCDC88B, CCNL1, CCNQ, CCNT2, CCPG1, CCSER1, CD14, CD248, CD36, CD84, CDC34, CDC37, CDC42EP1, CDH11, CDHR5, CDK13, CDON, CDR2L, CEBPB, CEBPD, CELSR3, CENPB, CENPF, CEP104, CEP170B, CEP250, CEP57L1, CEP78, CFAP251, CFAP46, CFAP92, CFL1, CFLAR, CGN, CGREF1, CHD4, CHD9, CHGA, CHN1, CHPF, CHPF2, CHRM3, CHST12, CHST6, CHTF8, CIC, CIT, CIZ1, CKAP4, CLASP2, CLCN5, CLDN3, CLDN4, CLEC11A, CLEC16A, CLIC6, CLIP1, CLIP2, CLN3, CLN5, CLOCK, CLPTM1, CLSTN1, CNDP2, CNKSR3, CNNM2, CNOT1, CNOT12, COIL, COL10A1, COL11A1, COL18A1, COL1A1, COL3A1, COL4A1, COL4A3, COL6A1, COL6A2, COL6A3, COL8A1, COL9A1, COPB2, COQ8B, CPEB4, CPLANE1, CPS1, CPSF2, CPT2, CRACD, CRACR2B, CREBBP, CREBZF, CRYBG2, CSF2RB, CSNK2A1, CSPG4, CSTF2, CSTF2T, CTNNA1, CTNNA3, CTNNB1, CTPS1, CTSC, CUL3, CUX1, CXCR4, CYBA, CYP27A1, CYRIB, DACT1, DAG1, DAZAP1, DCHS1, DCLRE1C, DCTPP1, DDHD1, DDI2, DDRGK1, DDX10, DDX24, DDX28, DDX3X, DDX46, DDX6, DDX60, DDX60L, DEDD2, DEF6, DENND3, DENND5B, DEPDC5, DES, DGCR6L, DHX9, DICER1, DIDO1, DIP2A, DIP2B, DIS3L2, DISC1, DISP1, DMBT1, DMD, DMXL1, DMXL2, DNAH1, DNAH9, DNAJB11, DNAJC13, DNAJC21, DNAJC30, DNASE2, DNHD1, DNM1, DNM3, DNMT3A, DNPH1, DOCK2, DOCK4, DOCK8, DOCK9, DPH2, DPP4, DSE, DSP, DST, DYNC2H1, DYNC2I2, DYRK1A, ECHDC2, EEF1G, EEF2, EGFR, EGLN2, EGR1, EHBP1L1, EHD2, EHMT1, EID2, EIF2AK3, EIF3A, EIF3B, EIF3E, EIF3F, EIF6, ELFN2, ELN, EMILIN1, EMSY, ENAH, ENDOG, ENTPD1, EP300, EPC1, EPG5, EPM2A, EPPK1, EPS8L2, ERC1, ERCC6, ERCC6L2, ERF, ERN1, ETFDH, ETNK1, EVL, EVPL, EWSR1, EXOC6B, EXOC7, EXOSC6, EXT2, FAAP20, FADD, FAM120B, FAM120C, FAM131A, FAM13A, FAM174C, FAM193B, FAM47E, FAM50B, FAN1, FANCI, FARP1, FASN, FAT1, FAT2, FAT4, FBL, FBLN2, FBN1, FBXL12, FBXO3, FBXO30, FBXO34, FBXW2, FBXW5, FBXW7, FCGBP, FCRL5, FDXR, FEN1, FGD4, FGD6, FGFR2, FHAD1, FHIP1A, FIGN, FILIP1, FKBP5, FLAD1, FLNA, FLOT1, FLRT2, FLT4, FLYWCH2, FMN1, FMN2, FMNL3, FMOD, FNDC1, FNDC3B, FOCAD, FOXA2, FOXK1, FOXP1, FOXP2, FOXQ1, FRAS1, FREM2, FRMD4A, FRMD4B, FRMPD3, FRY, FSCN1, FTO, FURIN, FUS, FUT2, FUT4, FXR1, FYB1, FYCO1, FZD3, G3BP2, GAB1, GABRE, GADD45GIP1, GALNT10, GAN, GANC, GAPDH, GAR1, GARS1, GATB, GBF1, GCC1, GCNT1, GCNT2, GCOM1, GDPD5, GFRA1, GGA1, GGCX, GIPC1, GIT2, GJA1, GLG1, GLI3, GLIS3, GNAS, GNB2, GNL3L, GOLGA3, GOLGA6L10, GOLGA6L4, GOLGA6L9, GOLGB1, GOLIM4, GOLM1, GPATCH2L, GPATCH4, GPBAR1, GPI, GPR161, GPR35, GPRIN1, GSK3A, GTF3C5, GTPBP10, GUCY1A1, H1-0, H1-10, H1-2, H1-4, H1-5, H2AX, H2BC12, HARS1, HAUS3, HBS1L, HCFC1, HDAC2, HDAC9, HDGF, HDGFL2, HDGFL3, HDHD3, HEBP2, HECTD1, HECTD4, HECW2, HELZ2, HEMK1, HEPH, HERC2, HERC4, HEXIM1, HFE, HIF1AN, HIPK2, HIRIP3, HIVEP3, HLA-A, HLA-DRB1, HLA-E, HMCN2, HMGCR, HMOX2, HNF4A, HNRNPA0, HNRNPAB, HNRNPF, HNRNPH1, HNRNPH2, HNRNPL, HNRNPR, HNRNPU, HNRNPUL1, HNRNPUL2, HOOK3, HP1BP3, HPDL, HPS6, HS1BP3, HSD17B4, HSP90AA1, HSP90AB1, HSPA1A, HSPA1B, HSPA4L, HSPA8, HSPB1, HSPBP1, HTATSF1, HTT, HYOU1, IARS1, IBA57, ICAM1, IFITM3, IFT172, IGF1R, IGFBP2, IGFBP6, IGFN1, IGSF10, IGSF8, IGSF9B, IL16, IL22RA1, IL32, IL4R, IL6ST, INF2, INO80D, INPP4A, IPO13, IPO9, IQCN, IREB2, IRF2BP2, IRF2BPL, IRS4, ISG15, ISLR, ITGA11, ITGB5, ITGB8, ITIH5, ITPR1, ITPR2, ITSN1, IWS1, JADE1, JUN, JUNB, JUND, KALRN, KANK2, KANSL1, KAZN, KCNA2, KCNAB2, KCNB1, KCNC4, KCNJ6, KCNMA1, KCP, KCTD1, KDM2B, KDM3A, KDM5A, KDM5B, KDM5C, KDM6A, KDM6B, KEAP1, KHSRP, KIAA0586, KIAA1549L, KIAA1958, KIAA2013, KIDINS220, KIF13A, KIF14, KIF18B, KIF1A, KIF1C, KIF21A, KIF2A, KIF3B, KLF12, KLF5, KLHL5, KMT2A, KMT2B, KMT2C, KMT2D, KRT17, KRT18, KRT19, KRT7, KRT8, KTN1, LAD1, LAMA1, LAMA2, LAMA3, LAMA4, LAMB2, LAMB3, LARP4B, LARS1, LCN2, LCOR, LENG9, LGALS3BP, LIAT1, LMNA, LMO7, LMOD1, LNPEP, LONP1, LPGAT1, LRCH3, LRP1, LRP10, LRP6, LRRC27, LRRC28, LRRC61, LRRC8C, LSR, LY75, LZTS2, LZTS3, MACF1, MACROH2A1, MACROH2A2, MAF1, MAGEA3, MAGED1, MAGED2, MAGEF1, MAGI2, MALT1, MAML1, MAN1A2, MAN1B1, MAN1C1, MAN2A1, MANEA, MAP1B, MAP1S, MAP3K11, MAP3K13, MAP3K20, MAP3K9, MAP4, MAP6, MAP7D1, MAPK8IP3, MARCHF6, MARCKS, MARCKSL1, MARF1, MAU2, MAZ, MB21D2, MBD5, MBNL1, MCF2L, MCTP2, MCTS1, MDC1, MDN1, MED13, MED13L, MED15, MED16, MED17, MED28, MED8, MEGF6, MEGF8, MEPCE, METTL13, METTL16, METTL8, MEX3D, MFAP3, MFN2, MGLL, MIA2, MICAL2, MISP, MKI67, MLXIP, MLYCD, MMRN2, MOAP1, MOGS, MON2, MORN1, MPEG1, MPI, MRFAP1, MRM1, MROH1, MRPS26, MTA3, MTHFD1, MTHFR, MUC1, MUC12, MUC16, MUC17, MUC4, MUC5AC, MUC6, MUCL3, MVP, MX1, MX2, MXRA5, MYCBP2, MYH14, MYH9, MYL6, MYO15B, MYO19, MYO5A, MYO6, MYRF, MYSM1, N4BP2L2, NAA15, NAGLU, NAMPT, NAPRT, NAV1, NBPF9, NCAM1, NCBP3, NCKAP1L, NCOA6, NDST1, NDUFB9, NDUFS1, NECAP1, NEDD4, NEFH, NES, NFE2L1, NFE2L3, NFIA, NFIB, NHERF1, NHS, NHSL2, NHSL3, NIBAN2, NIPAL3, NIPBL, NKD1, NLN, NLRC5, NLRP1, NNMT, NNT, NOL3, NOLC1, NOMO3, NOVA2, NPAS2, NPHP4, NPIPB11, NPIPB13, NPIPB15, NR2F6, NR3C1, NRDE2, NRG1, NRP2, NRXN2, NRXN3, NSD2, NSD3, NT5C2, NUCLEOLIN, NUDC, NUDT14, NUDT4, NUMA1, NUP62, OAS2, OAS3, OBSCN, OCLN, OFD1, OGFR, OGT, OLFM4, ONECUT2, OSBPL2, OTUD7A, OTULIN, OVCA2, P2RY6, P4HA2, PABPC3, PAGR1, PALM2AKAP2, PALM3, PALS2, PAPPA, PARP1, PARP10, PARP9, PAWR, PBX1, PBXIP1, PCBP1, PCDH1, PCDHGA8, PCF11, PCLO, PCM1, PCNX4, PCSK6, PDCD7, PDE3A, PDE4B, PDE4DIP, PDGFRA, PDIA4, PDLIM2, PDLIM5, PDS5A, PDZD2, PDZD8, PEAK1, PELP1, PEX26, PFKFB2, PGAP3, PGC, PHACTR2, PHC3, PHF14, PHF20L1, PHF21A, PHF8, PHGR1, PHIP, PHLDB1, PHLPP2, PHRF1, PI3, PI4KA, PIEZO2, PIGG, PIGQ, PIGR, PIGT, PIK3C2A, PIKFYVE, PITPNM2, PITRM1, PKHD1, PKM, PLAGL1, PLCE1, PLCH2, PLEC, PLEKHA5, PLEKHH1, PLEKHM3, PLEKHO2, PLIN3, PLVAP, PLXNA2, PLXNA3, PLXNB2, PML, PNN, PODXL2, POLA1, POLE, POLK, POLR1A, POLR1B, POLR1D, POLR1G, POLRMT, PPARA, PPFIBP2, PPIA, PPIP5K1, PPL, PPM1F, PPM1G, PPP1R10, PPP1R12B, PPP1R15A, PPP1R18, PPP1R26, PPP1R9B, PPP2R1A, PPRC1, PRAG1, PRB3, PRCP, PRDM11, PRDM15, PRDX5, PRELID1, PRKAG2, PRKCE, PRKDC, PRMT2IP, PRODH, PRPF38B, PRR12, PRR36, PRRC2A, PRRC2B, PSD3, PSEN1, PSEN2, PSMC2, PTCH1, PTPN23, PTPN3, PTPRB, PTPRCAP, PTPRK, PTPRM, PYGB, QRICH1, QSOX1, RAB11FIP1, RAB11FIP4, RAB21, RAB25, RABGAP1L, RABL6, RAI1, RALGAPA1, RALGAPA2, RALGAPB, RASAL2, RASGRF2, RASSF7, RBM12B, RBM14, RBM15B, RBM28, RBM5, RBMS1, RBMX, RC3H1, RC3H2, RECQL4, REL, RELA, REPIN1, REPS2, RERE, REST, RETREG1, RETREG2, REV3L, REXO1, RFX5, RFX7, RGMA, RGS12, RGS3, RHOB, RIF1, RIMBP2, RIMKLA, RIN1, RIPK1, RIPOR1, RIPOR2, RNF115, RNF130, RNF150, RNF152, RNF19B, RNF213, RNF217, RNF26, RNF6, RO60, ROCK2, RPAP2, RPL11, RPL29, RPL3, RPL4, RPL7, RPL7A, RPL8, RPRD2, RPS2, RPS25, RPS8, RRAGA, RRBP1, RRM2, RRP1, RRS1, RSF1, RUNX1, RYR1, RYR2, S1PR3, SACK1G, SACK1H, SACS, SAMD12, SAMD4A, SAMD4B, SATB1, SATB2, SBF2, SBNO1, SCAF1, SCAF4, SCAND1, SCARB1, SCLY, SCN5A, SCN7A, SCRIB, SCUBE1, SDC1, SDHA, SDK1, SDR42E1, SEC14L1, SEC16A, SELENOO, SELPLG, SEMA4D, SENP6, SEPHS2, SEPTIN4, SERPINF1, SERPINH1, SERTAD1, SETBP1, SETD5, SETD7, SF3A2, SF3B3, SFN, SFPQ, SH3BP2, SH3BP4, SH3PXD2B, SH3TC2, SH3YL1, SHANK1, SHANK2, SHPRH, SHROOM3, SIN3A, SIPA1L3, SIX5, SKI, SKIC3, SKP1, SKP2, SLC10A3, SLC12A2, SLC16A3, SLC22A5, SLC25A10, SLC25A6, SLC30A7, SLC38A10, SLC39A7, SLC3A2, SLC4A7, SLC61A1, SLC7A11, SLC8A1, SLIT3, SLMAP, SMAD2, SMARCA2, SMARCB1, SMG1, SMG6, SMG8, SNED1, SNRNP70, SNU13, SNX1, SOCS7, SOD3, SON, SORBS1, SORBS2, SORL1, SOX4, SOX9, SPAG9, SPATA31H1, SPECC1, SPEN, SPG11, SPG7, SPOUT1, SPRR1A, SPRR1B, SPRR3, SPTB, SPTBN1, SPTBN4, SPTLC2, SPTY2D1, SRCAP, SRCIN1, SREK1, SRGN, SRRM2, SRRT, SRSF10, SRSF2, SRSF4, SRSF8, SSH2, SSH3, SSR1, ST18, ST3GAL5, STARD9, STAU2, STK4, STOX2, STRN, STX17, STYXL2, SUGT1, SUPT20H, SV2B, SVEP1, SYNE1, SYNE2, SYNM, SYNPO, SYNRG, SYT12, SYTL2, SZT2, TAB3, TACC2, TAF1, TAF15, TAF4, TANC2, TAOK1, TARS2, TAX1BP1, TBC1D5, TBCD, TBCK, TBX18, TCERG1, TCF20, TCF4, TCIRG1, TEAD1, TENM4, TEP1, TERF1, TET1, TET2, TEX15, TFDP2, TGOLN2, THADA, THAP4, THAP7, THBD, THOC2, THRAP3, THSD4, TIAM2, TICAM1, TJP1, TLE3, TLE5, TLN1, TLNRD1, TLR4, TMC5, TMC6, TMED5, TMEM109, TMEM115, TMEM119, TMEM132A, TMEM171, TMEM238, TMEM54, TMEM65, TMTC1, TNFAIP2, TNKS, TNRC18, TNRC6B, TOR1AIP2, TP53I13, TPM3, TPRN, TRA2B, TRAF5, TRAPPC5, TRAPPC8, TREX1, TRIB1, TRIM16, TRIM2, TRIM28, TRIM38, TRIM56, TRIM66, TRIM71, TRIM8, TRIM9, TRIO, TRIOBP, TRIP11, TRIR, TRMT2A, TROAP, TRPM6, TRPV6, TRRAP, TSC1, TSC2, TSC22D2, TSEN2, TSEN34, TSHZ2, TSKU, TSLIG3A, TSLIG3B, TSPYL1, TSPYL2, TSSC4, TST, TTBK2, TTC17, TTC28, TTC7B, TTLL5, TUBA1A, TUBA1B, TUBA1C, TUBB, TUBB2A, TUBB4B, TUBG1, TUG1, TUT4, TXNDC5, TYRO3, TYROBP, U2SURP, UAP1, UBALD2, UBB, UBC, UBD, UBE3A, UBE3B, UBN2, UBP1, UBQLN2, UBR1, UBR4, UBR5, UGGT1, UNC13A, UNC13B, UQCRFS1, URGCP, UROS, USP31, USP32, USP34, USP47, USP53, USP8, USP9X, USP9Y, UTP3, UTRN, UVSSA, VCAN, VCX, VCX3A, VCX3B, VGF, VIM, VIRMA, VPS13D, VPS18, VPS50, VPS51, VSTM4, VWF, WDFY4, WDPCP, WDR26, WDR33, WDR6, WDR7, WDR73, WDR81, WDR91, WFDC2, WRNIP1, WTIP, XBP1, XIAP, YBX1, YIPF4, YTHDC1, YTHDC2, YTHDF2, YY1, ZBED1, ZBED6, ZBTB16, ZBTB20, ZBTB25, ZBTB4, ZBTB41, ZBTB7A, ZBTB7B, ZC2HC1C, ZC3H11A, ZC3H12C, ZC3H18, ZCCHC3, ZDHHC3, ZEB2, ZFHX2, ZFHX3, ZFHX4, ZFP62, ZFPM1, ZFYVE16, ZFYVE26, ZGPAT, ZMAT3, ZNF107, ZNF112, ZNF133, ZNF14, ZNF160, ZNF17, ZNF189, ZNF195, ZNF207, ZNF211, ZNF236, ZNF26, ZNF267, ZNF28, ZNF316, ZNF32, ZNF331, ZNF337, ZNF343, ZNF347, ZNF358, ZNF37A, ZNF384, ZNF408, ZNF417, ZNF428, ZNF432, ZNF445, ZNF45, ZNF451, ZNF460, ZNF513, ZNF518B, ZNF524, ZNF536, ZNF543, ZNF548, ZNF551, ZNF564, ZNF568, ZNF574, ZNF586, ZNF587, ZNF592, ZNF598, ZNF600, ZNF605, ZNF611, ZNF614, ZNF616, ZNF623, ZNF627, ZNF628, ZNF646, ZNF664, ZNF668, ZNF687, ZNF708, ZNF71, ZNF710, ZNF737, ZNF74, ZNF786, ZNF79, ZNF808, ZNF814, ZNF816, ZNF827, ZNF83, ZNF831, ZNF841, ZNF845, ZNF865, ZNF888, ZNF891, ZNFX1, ZNHIT2, ZNHIT6, ZNRD2, ZNRF1, ZSCAN12, ZSCAN20, ZSWIM8, ZWINT, ZYX
Column: mmc2.xlsx-Table_S2-Unnamed_1

Paper: PMC9494173 (part 1 of 2)
